Paper: PMC10359665
Source: Rummagene, which extracts columns of genes from supplementary tables. Genes are given as human symbols even where the study used another organism, and not in the table's order.

Column: mmc1.docx-0-Antigen
Caption: Multimedia component 1
Genes (10): CD19 CD4 CD68 CD86 CD8A IL4 MRC1 NCR1 PECAM1 PTPRC
